Paper: PMC10862147
Gene lists read by software from the paper's tables and supplementary files (Rummagene). Names were converted to human gene symbols, whatever the organism studied; row order is not kept.

Column: HSR2-7-e1884.nxml-Table_1-Genes
Genes (9): NAV1, CYP3A4, OPRD1, EHMT2, SP1, COMT, OPRM1, SLC6A4, CYP2D6

Column: HSR2-7-e1884.nxml-Table_2-Pain_gene
Genes (6): COMT, SLC6A4, CYP3A4, SP1, OPRD1, CYP2D6
